Gene lists read by software from the paper's tables and supplementary files (Rummagene). Names were converted to human gene symbols, whatever the organism studied; row order is not kept.

Genes (53): CCL3, CCL4, CD69, CREB1, DDX5, DNAJB1, DUSP1, DUSP2, FOS, FOSB, H1-3, H1-4, H2AC15, H2AC19, H2AC20, H3C4, H4C6, HECA, IER2, IFITM3, IFNG, JUN, JUNB, JUND, KLF6, MBD2, MT-ATP8, MT-CO1, MT-ND4, MT-ND4L, MT-ND6, NFAT5, NR4A2, PDGFD, PLCG2, PPP1R15A, PPP2R5C, PTGDS, PTPRCAP, RABEP1, RASGEF1B, RHOB, RICTOR, RNF38, SERTAD1, SLC26A3, SLC38A2, TAGAP, TMOD3, TSC22D3, TUBA1A, WDR74, ZFP36
Column: DataSheet4.xlsx-NK_PBMC3_6M_vs_PBMC3_fresh_sig-Supplemental_Data_4C_-_PBMC3_Single_Cell_DEGs_NK_cells_6_months

Genes (496): AAK1, ABCB1, ABHD2, ACADVL, ACAP2, ACTR2, ADNP, AFF4, AGO4, AGTPBP1, AKAP9, AKT3, ANKHD1, ANKIB1, ANKRD12, ANKRD44, AOAH, AP3B1, APPL2, ARB2A, ARFGEF1, ARFGEF2, ARHGAP15, ARHGAP26, ARHGEF7, ARID1B, ARID2, ARID4B, ARIH1, ARL15, ASH1L, ATAD2B, ATF7IP, ATG2A, ATM, ATP11B, ATP8A1, ATP9B, ATXN1, B4GALT1, BACH2, BAZ2A, BBX, BCAS3, BCL3, BHLHE40, BIRC6, BPTF, BRAF, BTBD9, CAB39, CAMK1D, CAMK2D, CAPN7, CARD11, CBLB, CCDC91, CCL3, CCL4, CCL4L2, CCSER2, CD69, CDC14A, CDC27, CDC42SE2, CDKAL1, CDYL, CELF2, CHD1, CHD7, CITED2, CLASP1, CLASP2, CMC1, CNOT4, CNOT6L, COG5, COMMD1, COP1, CRCP, CREB1, CREBBP, CRY1, CSGALNACT2, CSNK2A1, CSRNP1, CTDSPL2, CUL5, CWF19L2, CXCR4, CXorf38, CYP20A1, CYRIB, DDIT3, DDIT4, DDT, DDX17, DDX39A, DDX5, DDX6, DENND1B, DENND4A, DENND4C, DGKD, DIAPH1, DIP2A, DIP2B, DNAJB1, DNAJB14, DNAJC1, DNM1L, DOCK10, DOCK2, DOCK8, DPYD, DUSP1, DUSP2, DYM, DYRK1A, EEF1A1, EEF2, EHMT1, EIF1, EIF3A, EIF4A2, EMB, EML4, EPB41, EPG5, EPS15, ERBIN, ESCO1, ETS1, FAF1, FAM107B, FAM133B, FAM76B, FBXL17, FBXL20, FBXO11, FBXO33, FBXO34, FLI1, FNBP1, FOS, FOSB, FOXK2, FOXP1, FYN, G2E3, GADD45B, GATAD2B, GBF1, GCC2, GIGYF2, GLG1, GLYR1, GMCL1, GNPTAB, GOLGA4, GPRIN3, GRK2, H1-3, H2AC15, H2AC17, H2AC20, H2AX, H3C4, H4C3, HDAC2, HDGF, HECA, HELZ, HERC1, HIPK2, HIVEP3, HNRNPA1, HP1BP3, HSPA8, HTT, HUWE1, IER2, IER5, IFITM3, IFNG, IKZF1, IKZF3, INO80D, INPP5D, ITCH, ITFG1, JAK1, JAZF1, JUN, JUNB, JUND, KANSL1, KAT6A, KDM3B, KDM5A, KDM6A, KDM7A, KIF2A, KLF2, KLF6, KLRC2, KLRC3, KMT2C, LMBR1, LMTK2, LNPEP, LPGAT1, LPP, LRBA, LSM14A, LUC7L3, LYN, MACO1, MADD, MALT1, MAP3K2, MBD2, MBNL1, MBP, MCTP2, MDM4, MECP2, MED13, MED13L, METTL16, MICU2, MKLN1, MNAT1, MON2, MT-ATP6, MT-ATP8, MT-CO1, MT-CO2, MT-CO3, MT-CYB, MT-ND1, MT-ND3, MT-ND4L, MT-ND6, MTREX, MYBL1, MYO1F, MYO9B, NAP1L4, NCKAP1L, NCOA1, NCOA2, NCOA3, NEMF, NFAT5, NFKB1, NFKBIA, NIPBL, NKTR, NLRP1, NME3, NPC1, NR3C1, NR4A2, NRF1, NSMAF, NT5C2, NUP98, OGA, OGT, OPA1, OSBPL8, OVCA2, PAFAH1B1, PAK2, PAN3, PARP8, PCBP1, PCNX1, PDCD6IP, PDE3B, PDGFD, PHIP, PHYKPL, PICALM, PIK3C2A, PIK3CA, PIK3R1, PIP4K2A, PKN1, PKN2, PLCB1, PLCL2, POLR2M, PPP1R10, PPP1R12A, PPP1R15A, PPP1R16B, PPP2R5C, PPP3CA, PPP3R1, PPP6R2, PRKAG1, PRKCH, PRKDC, PRMT2, PSME4, PTBP2, PTBP3, PTPMT1, PTPN22, PTPRA, PTPRC, PTPRCAP, PUM1, PUM2, QKI, RAB2A, RAB6A, RAB8B, RABEP1, RABGAP1, RABGAP1L, RAD23B, RALGAPA2, RASA2, RASA3, RASGEF1B, RB1CC1, RBM38, RBM5, RBM6, RC3H1, REL, RFC1, RFTN1, RFX7, RGS1, RGS2, RHOB, RICTOR, RIPOR2, RLF, RNF115, RNF125, RNF166, RNF168, RNF19A, RNF213, RNF38, RNGTT, ROCK1, RORA, RPAP2, RPL17, RPL21, RPL23A, RPL38, RPL4, RPL5, RPL9, RPS10, RPS2, RPS3A, RPS6KA3, RPSA, RRAS2, RRBP1, RUNX1, SAMD8, SCAF11, SCAF8, SCFD1, SCML4, SEC24B, SENP5, SENP6, SEPTIN2, SERTAD1, SH3BGRL, SH3KBP1, SIK3, SIPA1L1, SKAP1, SLC38A1, SLC38A2, SLMAP, SMAD4, SMCHD1, SMG6, SMYD3, SNRPG, SNRPN, SNX14, SNX4, SOS1, SOS2, SPPL2A, SRPK2, SRSF11, SRSF4, SSH2, STAG1, STAG2, STAT3, STAT4, STIM1, STK4, STRN, SUPT16H, SYNE1, SYNE2, TAGAP, TAGLN2, TAOK3, TAPBP, TASOR2, TBC1D2B, TBL1XR1, TCEA1, TCF12, TENT2, TFDP2, TGFBR2, THOC1, THUMPD1, TLK1, TMED4, TMEM123, TMEM131L, TMOD3, TNRC6A, TNRC6B, TPM4, TPT1, TRA2A, TRA2B, TRIM33, TRIP12, TRPM7, TSC22D3, TTC21B, TTC3, TUBA1A, TUBB4B, TUT4, TXNIP, UBA6, UBALD2, UBC, UBE2E1, UBE2H, UBE2K, UBE2M, UBE3A, UBR1, USP15, USP3, USP33, USP34, USP47, USP9X, UTRN, VMP1, VPS13D, VPS4B, VPS53, WAC, WASHC2C, WDFY1, WDR48, WWOX, WWP2, XCL1, XCL2, XPR1, XRCC5, XRN1, YAF2, YBX1, YES1, ZBTB20, ZC3H12A, ZCCHC7, ZDHHC20, ZEB2, ZFAND3, ZFC3H1, ZFP36, ZFR, ZFX, ZNF148, ZNF292, ZNF611, ZNF644, ZZEF1
Column: DataSheet4.xlsx-NK_PBMC3_12M_vs_PBMC3_fresh_sig-Supplemental_Data_4D_-_PBMC3_Single_Cell_DEGs_NK_cells_12_months

Genes (193): ABHD2, ACTB, ACTN4, AHCY, ANKRD17, ANXA2, AOAH, AREG, ARL4C, ATF3, ATOSA, ATP2B1, ATP6V1G1, AUTS2, BBLN, BCL3, BEST1, BRD4, CAPG, CCNH, CCNL1, CD164, CD58, CDS2, CFP, COG3, COXFA4L3, CPVL, CREBBP, CROCC, CRTC3, CSNK1E, CST3, CSTB, CTSH, CXCL8, CYRIA, DDIT4, DDX5, DUSP1, EIF3I, EIF4A3, ELF1, ELF4, ELL, EMP1, ENO1, ERCC1, EREG, ERN1, FCHSD2, FCN1, FKBP14, FKBP1A, FKBP2, FOS, FOSB, GPRIN3, GRN, GSN, GUSB, H1-3, H1-4, H2AC19, H2AC20, H3C4, HADHA, HBB, HECA, HILPDA, HLA-DMB, HLA-DPA1, HLA-DQA1, HLA-DQB1, HLA-DRA, HLA-DRB5, HOOK2, IFITM1, IFT20, IGFBP7, IL3RA, IRF2BP2, IRF4, IRF8, ITM2B, JUND, KDM4B, KLF4, KLF6, LASP1, LDHA, LENG8, LONP2, LONRF1, LRRFIP1, LYZ, MAP3K8, MAPKAPK2, MAPRE2, MBD2, MBIP, MCM9, MFAP1, MLLT10, MPZL1, MPZL3, MT-ATP6, MT-ATP8, MT-CO1, MT-ND1, MT-ND3, MT-ND4, MT-ND6, MTCH1, MTREX, MYDGF, MZB1, NAMPT, NDUFA1, NDUFS3, NFAT5, NFE2L2, NKG7, NNT, NR4A2, NUCB1, NUDT22, OGT, OOEP, PALM2AKAP2, PCF11, PDCD5, PDCD6, PGAM1, PIM3, PIP4P1, PLCG2, PLEKHA2, PLIN2, PPM1F, PPP3R1, PRKCB, PRMT9, PSMA7, PTGDS, PTPRS, PTTG1IP, RAB32, RAP1A, RAPGEF6, RASGEF1B, RB1CC1, RBM33, RGS19, RRP12, RSRP1, RUBCN, RUBCNL, S100A12, S100A8, SAT2, SCARB2, SERBP1, SERTAD2, SETD1A, SLC11A1, SLC15A4, SLC26A3, SLC4A7, SMAD3, SMDT1, SNAP23, SORL1, SPATA1, STK4, SVIP, TAGAP, TBC1D23, THBS1, TMCC1, TNFAIP2, TNFAIP8, TRIM28, TSC22D3, TUT7, UBE2M, UGCG, USF2, VPS36, YY1AP1, ZNF276, ZNF326, ZNF331
Column: DataSheet4.xlsx-DC_PBMC3_6M_vs_PBMC3_fresh_sig-Supplemental_Data_4E_-_PBMC3_Single_Cell_DEGs_DC_6_months

Genes (505): ABHD2, ABTB3, ACTN4, ACTR2, ADAR, AFG3L2, AHCY, AKAP9, ANKRD12, ANKRD13A, ANXA1, ANXA2, ANXA5, AP2A1, AP3B1, APOBEC3A, APP, ARAP2, AREG, ARGLU1, ARHGAP15, ARHGDIA, ARID2, ARID4B, ARL4A, ARPC4, ASH1L, ASMTL, ATF3, ATG7, ATOSA, ATP2B1, ATP6V1F, ATP9B, BAG6, BAZ2A, BCL11A, BCL2A1, BCL7A, BLNK, BMPR2, BORCS7, BPTF, BST2, BTBD10, BTG2, BTG3, C9orf72, CAND1, CAP1, CARD11, CCDC200, CCDC50, CCDC88A, CCDC91, CCL3, CCNH, CCNI, CCNL1, CCNT2, CD109, CD2AP, CD5, CD53, CD58, CD69, CD83, CD93, CD99, CDA, CDC14A, CDC40, CDC42SE2, CDKN1B, CDR2, CEBPD, CENPC, CFP, CGRRF1, CHD1, CHD9, CHMP1B, CHMP2A, CHST2, CIB2, CITED2, CKAP2, CLEC2B, CLEC7A, CLIC2, CLK4, CNST, COBLL1, COMMD1, COMMD10, COMMD3, COPA, COPB1, COX20, CPEB4, CRCP, CREM, CRIP1, CSNK1E, CSNK2A1, CSRNP1, CTNND1, CXCL16, CXCL2, CXCL8, CXCR4, CYB561A3, CYP51A1, CYRIA, CYSLTR1, DACH1, DCP1A, DDIT4, DDT, DEF8, DENND5A, DHPS, DHX34, DLG1, DMTF1, DNMBP, DPM3, DUSP1, DYNLT1, EDRF1, EEF2, EIF4A2, EIF4G1, ELF1, ELF2, ELF4, EMILIN2, EML4, EMP1, ENTPD1, EPB41, EREG, ERO1A, EXOC4, EXOC6, FAM107B, FAM241A, FBXL20, FBXW11, FCHSD2, FCN1, FHIP1A, FLII, FNDC3A, FNTA, FOS, FOSB, FOSL2, FOXK2, FOXN3, FOXO1, FTL, FURIN, G0S2, G3BP1, GABARAPL1, GDI2, GGA2, GLS, GNG2, GNPTAB, GOLGA4, GON4L, GPAT3, GPAT4, GPATCH8, GPR160, GPR183, GPRIN3, GRN, GTF2F1, GYPC, H1-0, H1-10, H1-3, H1-4, H2AC17, H2AC20, H3C4, HBB, HBEGF, HDAC2, HECA, HELZ, HERPUD1, HLA-DQA2, HLA-E, HMGCR, HNRNPA2B1, HNRNPF, HNRNPR, HOOK2, HP1BP3, HSBP1, HSPA5, HTT, IER2, IFNAR2, IGF2R, IGFBP7, IGSF6, IL1B, INO80D, INPP5D, IQCJ-SCHIP1, IRF2BP2, IRS2, ITFG1, ITM2B, ITSN2, JUN, JUNB, JUND, KDM2A, KDM5C, KDM7A, KLF2, KLF3, KLF4, KLF6, LAMTOR1, LAPTM4A, LASP1, LDHA, LILRA4, LILRB2, LNPEP, LONP2, LPCAT2, LRRFIP1, LSM10, LUC7L3, LYN, LYZ, M6PR, MAFB, MAP2K3, MAP3K2, MAPRE2, MBD2, MCL1, MCM9, MED15, MEF2A, MEF2C, MGST3, MICU2, MID1IP1, MIOS, MIS18BP1, MOB1B, MORC3, MRFAP1, MRPL13, MRPL23, MRPL37, MT-ATP6, MT-ATP8, MT-ND1, MT-ND2, MT-ND3, MT-ND4, MT-ND6, MTCH1, MTREX, MYCBP2, MYSM1, MZB1, N4BP2, NAMPT, NAP1L4, NAPSA, NBPF14, NCF1, NDFIP1, NDRG1, NEDD9, NEMF, NFKB1, NGLY1, NHERF1, NIBAN3, NLRP3, NONO, NPTN, NR1H2, NR2C1, NR4A1, NR4A2, NR4A3, NRROS, NT5C2, NUCKS1, NUTF2, ODC1, OSM, OTUD1, OTULINL, OXR1, P2RX1, PAK1, PALD1, PAPSS2, PBX3, PCED1B, PDCD7, PDS5B, PELI2, PER1, PFKFB3, PHKB, PHLDA1, PIK3CD, PIK3R4, PILRA, PJA2, PLD3, PLEKHM2, PLXNC1, PNISR, PNN, PNPLA8, PPM1J, PPP1CB, PPP1R15A, PPP1R16B, PPWD1, PRKDC, PRMT9, PRNP, PSIP1, PSME2, PTK2B, PTPRS, PUM2, RAB14, RAB2A, RABEP1, RAD54L2, RAPGEF2, RARA, RB1, RBBP4, RBM38, RBM5, RBM6, RC3H1, RCSD1, RELL1, REPS1, RFLNB, RFX2, RGCC, RGS1, RGS12, RGS2, RHOB, RICTOR, RNF149, RNF213, RNF38, RNPS1, RPL13A, RPL17, RPL27A, RPL4, RPLP2, RPN2, RPS10, RPS6KA3, RPS6KC1, RRP12, RUNX2, S100A11, S100A12, S100A8, S100A9, SAMSN1, SAP130, SARAF, SAT1, SCAMP2, SCFD1, SCLT1, SCMH1, SCN9A, SCO2, SCRN1, SCT, SDHC, SEC61G, SELENOF, SEPTIN6, SERINC5, SGK1, SIPA1L1, SLC11A1, SLC23A2, SLC31A2, SLC38A2, SLC8A1, SMC4, SMNDC1, SMPD3, SMURF2, SMYD3, SOCS3, SOS2, SPATS2, SPCS2, SPPL2A, SRRM1, STAU1, STIM2, STK17A, STK24, STX11, STX5, STX7, SUPT5H, SYNGR2, SYTL3, TAF1B, TAGAP, TAMALIN, TASOR2, TAX1BP1, TBC1D2B, TCEAL4, TCF12, TCF4, TECR, TEX14, TFDP2, TGFBR2, THBD, THBS1, THOC1, THUMPD2, TLN1, TMC6, TMCC1, TMED7, TMEM109, TMEM184B, TNFAIP3, TNFAIP8, TNFRSF21, TOB1, TOM1, TPT1, TRA2B, TRAF3, TRAM1, TREM1, TRIB1, TRIM22, TRIR, TRPS1, TSC22D3, TTC19, TTC3, TUBA1A, TXNIP, UBC, UBE2E2, UBE2M, UCHL3, UPP1, UQCRH, UQCRHL, USP3, UVRAG, VCAN, VDAC2, VEGFA, VOPP1, VPS41, WASHC1, WDFY4, WDR43, WDR5, WWP2, YBX1, YWHAE, ZCCHC8, ZEB2, ZFAT, ZFHX3, ZFP36, ZMIZ1, ZNF331, ZNF395, ZNF652, ZNRF2
Column: DataSheet4.xlsx-DC_PBMC3_12M_vs_PBMC3_fresh_sig-Supplemental_Data_4F_-_PBMC3_Single_Cell_DEGs_DC_12_months

Genes (54): ACAP2, ADGRE5, AOAH, ARID2, ARIH1, ATP11B, BPTF, CAMK1D, CDC42SE2, CITED2, CREB1, DDX5, DNAJB1, DUSP1, EGR1, EML4, EPS15, FOS, FOSB, GADD45B, H1-3, H1-4, H2AC20, H3C4, H4C6, HECA, HLA-DPB1, IER2, IL32, JUNB, JUND, KDM6A, MBD2, MT-ATP8, MT-CO2, MT-ND4L, MT-ND6, NFKBIA, OOEP, PIP4K2A, PLCG2, PPP1R15A, PPP2R5C, PTPRCAP, RABEP1, RASGEF1B, SIK3, SLC26A3, SMAD7, SYNE2, TAGAP, TUBA1A, UBE2H, ZFP36
Column: DataSheet4.xlsx-CD8_T_PBMC3_6M_vs_PBMC3_fresh_s-Supplemental_Data_4G_-_PBMC3_Single_Cell_DEGs_CD8_T_cells_6_months

Genes (446): ABCC1, ACAP2, ACTR2, ADAR, ADGRE5, ADK, AGFG1, AGTPBP1, AHNAK, AKAP9, ANK3, ANKHD1, ANKRD12, ANKRD17, ANKRD44, ANXA1, AOAH, AP3B1, APBB1IP, ARAP2, ARB2A, ARFGEF1, ARHGAP15, ARHGAP26, ARID1B, ARID2, ARID4B, ARIH1, ARL15, ASH1L, ATF7IP, ATG2A, ATM, ATP11B, ATP8A1, ATP9B, ATXN1, AUTS2, BBX, BCAS3, BCL11B, BIRC6, BLTP3B, BPTF, BRAF, BTBD9, C11orf58, CAMK1D, CAMK4, CAPN7, CAPZA1, CAST, CBLB, CCDC91, CCL4, CCSER2, CD247, CD3G, CD69, CD8B, CD8B2, CDC14A, CDC42SE2, CDKAL1, CELF2, CEMIP2, CEP350, CEP85L, CHD1, CHD6, CITED2, CLASP1, CLASP2, CLEC2D, CNOT4, CNOT6L, COG5, COMMD1, COP1, CREB1, CREBBP, CREBRF, CRY1, CSRNP1, CTNNB1, CWF19L2, CXCR4, CYLD, CYRIB, DDT, DDX46, DDX5, DDX6, DENND4A, DENND4C, DGKD, DIAPH1, DIP2A, DNAJB1, DNAJB14, DNAJC3, DOCK10, DOCK8, DPYD, DUSP1, DUSP2, DYNC1H1, DYRK1A, ECD, EEF1A1, EEF2, EFR3A, EGR1, EIF3J, EIF4G2, ELMO1, EMB, EML4, EPB41, EPC1, EPS15, ETS1, FAF1, FAM107B, FAR1, FBXL17, FBXL20, FBXO11, FBXO3, FBXW11, FNBP1, FNBP4, FOS, FOSB, FOXK2, FOXN3, FOXO1, FOXP1, FRYL, FUS, FYN, GADD45B, GCC2, GGA2, GLCCI1, GOLGA4, GPRIN3, H1-3, H2AC15, H2AC17, H2AC20, H2AX, H3C4, HECA, HELZ, HERC1, HLA-DRA, HNRNPA1, HSPA8, HUWE1, IER2, IER5, IFITM3, IKZF3, IL32, INO80D, INPP5D, INTS6, IP6K1, IRF1, ITFG1, ITGA4, ITSN2, JAK1, JUN, JUNB, JUND, KANSL1, KAT6A, KDM3B, KDM6A, KDM7A, KIF2A, KLF12, KLF2, KLHL24, KMT2A, KMT2C, KMT2E, KPNA5, KRAS, LCP1, LMBR1, LPGAT1, LPP, LRBA, LSM14A, LUC7L3, MACO1, MAML2, MAP2K2, MAP3K2, MAPK8, MARCHF7, MBD2, MBNL1, MBP, MDM4, MECP2, MED13, MED13L, METTL16, MICU2, MKLN1, MON2, MT-ATP6, MT-ATP8, MT-CO1, MT-CO2, MT-CO3, MT-CYB, MT-ND1, MT-ND3, MT-ND4L, MT-ND6, MYH9, MYO1F, MYO9B, NAA50, NAP1L4, NBAS, NCOA1, NCOA2, NCOA3, NELL2, NFAT5, NFKB1, NFKBIA, NIBAN1, NIPBL, NKTR, NLRP1, NR4A2, NUP98, ODC1, OPA1, OSBPL8, P2RY8, PAFAH1B1, PAN3, PARP8, PCBP1, PCMTD1, PDE3B, PELI1, PICALM, PIK3C2A, PIK3CA, PIK3R1, PIP4K2A, PITPNC1, PKN2, PLCL2, PLEKHA2, POLR2M, PPIP5K2, PPP1R15A, PPP1R16B, PPP2R5C, PPP2R5E, PPP3CC, PPP3R1, PPP6R2, PPP6R3, PRKACB, PRKCH, PRKCQ, PRKDC, PRRC2C, PSME4, PTAR1, PTBP2, PTBP3, PTPMT1, PTPRA, PTPRC, PTPRCAP, PTPRE, PUM1, PUM2, RAB2A, RAB8B, RABEP1, RABGAP1L, RALGAPA1, RAP1A, RAPGEF1, RASA2, RASA3, RASGEF1B, RB1CC1, RBL2, RBM39, RBM5, RC3H1, RGCC, RHOB, RICTOR, RIF1, RIPOR2, RLF, RNF115, RNF125, RNF19A, RNF213, RNF38, ROCK1, RORA, RPAP2, RPL17, RPL21, RPL23A, RPL4, RPL9, RPS10, RPS2, RPS20, RPS3A, RPS6KA3, RPSA, RUNX1, SARNP, SCAF11, SCFD1, SECISBP2, SENP5, SENP6, SEPTIN2, SEPTIN7, SERPINB9, SERTAD1, SETD5, SETX, SH2D1A, SIK3, SKAP1, SKI, SLC38A1, SLC3A2, SMAD4, SMARCE1, SMCHD1, SMG1, SMG6, SMYD3, SNRNP200, SNRPN, SOCS1, SOS1, SOS2, SP100, SP140L, SREBF2, SRPK2, SRSF4, SSH2, STAG1, STAG2, STAT3, STAT4, STK17B, STK4, SYNE1, SYNE2, TAGAP, TAPBP, TBC1D2B, TBCC, TBL1XR1, TCEA1, TCF12, TCF25, TENT2, TET2, TFDP2, TGFBR2, THOC1, TLK1, TM9SF3, TMEM123, TMEM131L, TMEM41B, TNRC6A, TNRC6B, TNRC6C, TOB1, TOX, TPT1, TRPS1, TSC22D3, TTC17, TUBA1A, TUBA1B, TUBB4B, TUT4, TXNIP, UBA6, UBB, UBC, UBE2H, UBE2K, UBE2S, UBR1, UBR2, UPF2, UQCRH, UQCRHL, USP15, USP3, USP34, USP47, USP7, UTRN, VAV3, VMP1, VPS13B, VPS4B, WAC, WDR82, WNK1, WWOX, XRN1, YBX1, YES1, YME1L1, ZBTB20, ZDHHC20, ZEB2, ZFAND3, ZFAND6, ZFC3H1, ZFP36, ZFR, ZNF292, ZNF644, ZNF652
Column: DataSheet4.xlsx-CD8_T_PBMC3_12M_vs_PBMC3_fresh-Supplemental_Data_4H_-_PBMC3_Single_Cell_DEGs_CD8_T_cell_12_months

Genes (56): ANK3, ANKRD44, ARHGAP15, BTBD9, CAMK1D, CCL5, CD69, CD74, CDC14A, CDC42SE2, CITED2, CREB1, CSKMT, DDX5, DNAJB1, DUSP1, DUSP2, EGR1, EML4, FOS, FOSB, FYN, GADD45B, GPRIN3, H1-3, H3C4, HBB, HECA, IER2, JUN, JUNB, JUND, KDM6A, KLF12, KMT2C, MBD2, MGAT5, MT-ND6, OOEP, PDE3B, PLCG2, PPP1R15A, PRKCB, PTPRCAP, RASGEF1B, RGCC, RNF38, SERTAD1, SLC26A3, SLC35F1, TNRC6B, TSC22D3, TUBA1A, WWOX, ZEB1, ZFP36
Column: DataSheet4.xlsx-CD4_T_PBMC3_6M_vs_PBMC3_fresh_s-Supplemental_Data_4I_-_PBMC3_Single_Cell_DEGs_CD4_T_cells_6_months

Genes (436): AAK1, ABCC1, ABTB3, ACAP2, ACTR2, ADGRE5, ADK, ADNP, AFF4, AGTPBP1, AKAP13, AKT3, ANK3, ANKHD1, ANKRD11, ANKRD12, ANKRD44, AP3B1, APBB1IP, ARB2A, ARFGEF1, ARHGAP15, ARID1B, ARID2, ARID4B, ARIH1, ASH1L, ATAD2B, ATF7IP, ATM, ATP11B, ATP2B1, ATP8A1, ATP9B, ATXN1, BACH2, BCAS3, BCL11B, BIRC6, BLTP1, BPTF, BRAF, BRWD1, BTBD9, BTG2, CAMK1D, CAMK2D, CAMK4, CAPN7, CAPZA1, CASK, CAST, CBLB, CCDC91, CCL5, CCSER2, CD247, CD28, CD3G, CD44, CD69, CD74, CDC14A, CDC42, CDC42SE2, CDKAL1, CELF2, CHD1, CHD2, CHD6, CHST11, CITED2, CLASP1, CLASP2, CLEC2D, CNOT6L, COG5, COMMD1, COP1, COPA, CREB1, CREBBP, CRY1, CSRNP1, CUL3, CXCR4, CYLD, DDT, DDX17, DDX5, DDX6, DENND4A, DIP2A, DIP2B, DNAJB1, DNAJC1, DNLZ, DOCK10, DOCK2, DOCK8, DPYD, DUSP1, DUSP2, DYNC1H1, DYRK1A, EEF1A1, EEF2, EFR3A, EGR1, EIF1, EIF4A2, ELMO1, EMB, EML4, EPB41, EPS15, ETS1, EXOC4, FAF1, FAM107B, FAM133B, FBXO11, FBXO33, FBXW11, FNBP1, FNBP4, FNIP1, FOS, FOSB, FOXN3, FOXO1, FOXP1, FUS, FYN, GAB2, GADD45B, GATAD2B, GLCCI1, GLG1, GNA13, GOLGA4, GPCPD1, GPHN, GPRIN3, GRB2, H1-3, H2AC15, H2AC17, H2AC20, H3C4, HBB, HECA, HECTD1, HELZ, HERC1, HIF1A, HIPK2, HIVEP1, HIVEP3, HLA-DPB1, HNRNPA1, HSPA5, HSPA8, HUWE1, IER2, IL6ST, IMMP2L, INO80D, INPP4B, INPP5D, ITFG1, ITGB1, JAK1, JAK3, JARID2, JMJD1C, JUN, JUNB, JUND, KANSL1, KAT6A, KDM3B, KDM6A, KDM7A, KLF12, KLF2, KMT2A, KMT2C, KMT2E, LCP1, LMBR1, LPP, LRBA, LSM14A, LUC7L3, MACO1, MAML2, MAP3K1, MAP3K2, MARCHF6, MARK3, MBD2, MBNL1, MBP, MDM4, MECP2, MED13, MED13L, MED23, MEF2A, MGAT5, MKLN1, MON2, MT-ATP6, MT-ATP8, MT-CO1, MT-CO3, MT-CYB, MT-ND3, MT-ND4L, MT-ND6, MTR, MYO9B, N4BP2L2, NAP1L4, NCOA1, NCOA2, NCOA3, NDFIP1, NELL2, NFKBIA, NIBAN1, NIPBL, NKTR, NLRP1, NR3C1, NR4A1, NR4A2, NSMCE2, NSMCE3, NUP98, OPA1, OSBPL8, P2RY8, PACS1, PAFAH1B1, PAG1, PAN3, PARP8, PCBP1, PCNX1, PDE3B, PDE4D, PDE8A, PELI1, PHACTR2, PHC3, PIAS1, PICALM, PIK3C2A, PIK3CA, PIK3R5, PIP4K2A, PKN2, PLCL1, PLCL2, PLEKHA2, POLR2M, POU2F1, PPP1R15A, PPP1R16B, PPP2R5C, PPP3R1, PPP6R2, PRDM2, PRKCA, PRKCB, PRKCH, PRKDC, PRMT2, PSME4, PTBP2, PTBP3, PTPMT1, PTPRA, PTPRC, PTPRCAP, PUM2, RAB8B, RABEP1, RABGAP1L, RANBP2, RAP1A, RAPGEF1, RAPGEF6, RASA2, RASA3, RASGEF1B, RASSF3, RB1, RB1CC1, RBL2, RBM27, RBM33, RBM38, RBM39, RESF1, RFFL, RFTN1, RGCC, RHOB, RICTOR, RIF1, RIPOR2, RLF, RNF125, RNF149, RNF19A, RNF213, RNF38, ROCK1, RORA, RPL13A, RPL17, RPL23A, RPL4, RPL9, RPS10, RPS20, RPS3A, RPS6KA3, RPS6KA5, RPSA, RUNX1, SCAF11, SEC24B, SECISBP2, SENP5, SEPTIN6, SERINC5, SERTAD1, SESN3, SETD2, SIK3, SIPA1L1, SKAP1, SLC38A1, SLMAP, SMAD4, SMCHD1, SMYD3, SNRPN, SNX9, SOCS1, SOCS3, SOS1, SOS2, SRPK2, SRSF2, SRSF4, SSH2, STAG1, STAG2, STAT3, STAT4, STK17B, STK4, STT3B, SYNE2, TAGAP, TAOK3, TASOR2, TBC1D22A, TBCC, TBL1X, TBL1XR1, TC2N, TCF12, TCF25, TGFBR2, TGOLN2, TLK1, TM9SF3, TMEM123, TMEM131L, TNIK, TNRC6A, TNRC6B, TNRC6C, TPT1, TRPM7, TSC22D3, TSHZ2, TTC17, TUBA1A, TUBA1B, TUBB2A, TUBB4B, TUT4, TXNIP, UBB, UBC, UBE2H, UBE2S, UBE3A, UBR1, UQCRH, UQCRHL, USP15, USP3, USP34, USP47, USP7, USP9X, UTRN, VMP1, VPS13B, VPS13C, VPS13D, WAC, WWOX, WWP1, XRN1, YBX1, ZBTB20, ZCCHC7, ZDHHC20, ZEB1, ZFAND3, ZFAND6, ZFP36, ZHX2, ZMYM2, ZNF292, ZNF644, ZZEF1
Column: DataSheet4.xlsx-CD4_T_PBMC3_12M_vs_PBMC3_fresh-Supplemental_Data_4J_-_PBMC3_Single_Cell_DEGs_CD4_T_cell_12_months

Genes (72): ACSM3, AFF3, ANKRD44, ARHGAP24, ARID1B, AUTS2, BACH2, BANK1, BPTF, BTBD9, CAMK2D, CCSER1, CDK14, CDKAL1, COL19A1, CREB1, CROCC, DDX5, DUSP1, DUSP2, FNBP1, FNIP1, FOS, FOSB, H1-10, H1-3, H1-4, H2AC20, H3C4, HBB, HECA, HLA-DQA2, HLA-DRB1, IER2, JARID2, JUNB, JUND, KDM6A, LRBA, MBD2, MT-ATP8, MT-CO1, MT-ND6, NFAT5, OOEP, PLCG2, PPP1R15A, PRKCE, PTPRCAP, RABEP1, RASGEF1B, RFTN1, RHOQ, SIK3, SLC26A3, SMCHD1, SOS1, ST6GAL1, TASOR2, TMEM123, TNRC6B, TRIO, TSC22D3, TUBA1A, TULP4, USP7, UTRN, ZEB1, ZEB2, ZFP36, ZNF292, ZNF331
Column: DataSheet4.xlsx-B_PBMC3_6M_vs_PBMC3_fresh_sig_g-Supplemental_Data_4K_-_PBMC3_Single_Cell_DEGs_B_cells_6_months

Genes (516): ABCB1, ABCG1, ACAP2, ACSM3, ACTR10, ACTR2, ADAM17, ADAM19, ADAM28, ADGRE5, ADK, ADNP, AFF3, AFF4, AKAP13, AKAP9, AKT3, ANKRD11, ANKRD12, ANKRD28, ANKRD44, AP3B1, ARB2A, ARFGEF1, ARFGEF2, ARHGAP15, ARHGAP24, ARHGAP25, ARHGDIA, ARID1B, ARID2, ARID4B, ARIH1, ASH1L, ATAD2B, ATF7IP, ATM, ATP11B, ATP2B1, ATP9B, ATR, AUTS2, B4GALT1, BACH2, BANK1, BAZ2A, BCL2L11, BIRC3, BIRC6, BPTF, BRAF, BRWD1, BTBD9, CAMK1D, CAMK2D, CAPN7, CAPZA1, CARD11, CAST, CBLB, CCDC91, CCSER1, CD22, CD69, CDC14A, CDC27, CDC42SE2, CDK14, CDKAL1, CDKN1A, CELF2, CENPC, CHD1, CHD2, CHD6, CHST11, CLASP2, CMSS1, CNOT6L, COBLL1, COG5, COL19A1, COMMD1, COP1, CPSF6, CREB1, CREBBP, CREBRF, CSDE1, CSNK1G3, CSRNP1, CTNNB1, CTSS, CUL3, CYCS, CYP20A1, CYRIA, CYRIB, CYTH1, DDT, DDX47, DDX5, DDX6, DENND4A, DGKD, DIAPH2, DIP2B, DNAJB14, DNLZ, DOCK10, DOCK2, DPYD, DUSP1, DUSP2, DUSP5, DYRK1A, EBF1, EEF1A1, EEF2, EFR3A, EHMT1, EIF1, EIF1B, EIF2AK3, EIF4G2, ELMO1, ELOVL5, EMB, EML4, EPB41, EPS15, ERBIN, ERC1, EXOC4, FAF1, FAM107B, FAM133B, FAM3C, FAR1, FARP2, FBXO11, FBXW11, FBXW7, FCHSD2, FNBP1, FNBP4, FNIP1, FOS, FOSB, FOXO1, FOXP1, FRYL, FUS, FYN, GAB2, GADD45B, GARRE1, GATAD2B, GGA2, GNA13, GNB5, GNPTAB, GOLGA4, GPCPD1, GRB2, GRK3, H1-10, H1-3, H2AC20, H3C4, HBB, HDAC9, HECA, HERC1, HIF1A, HIPK2, HLA-DQA2, HLA-DRB1, HNRNPA1, HSPA8, HSPB1, ID3, IER2, IKZF1, IKZF3, IMMP2L, INO80D, INPP5D, IQCB1, ITCH, ITFG1, ITPR1, ITPR2, ITSN2, JAK1, JARID2, JAZF1, JMJD1C, JUNB, JUND, KANSL1, KAT6A, KDM3B, KDM6A, KDM7A, KLHL24, KMT2A, KMT2C, KMT2E, KPNA1, LARGE1, LMBRD1, LNPEP, LPP, LRBA, LUC7L3, LYN, MACO1, MAP2K4, MAP3K1, MAP3K2, MAP4K4, MAPK8, MARCHF1, MARCHF3, MARCHF6, MARCHF7, MBD2, MBNL1, MBP, MDM4, MECP2, MED13, MED13L, MEF2A, MEF2C, METTL16, MGAT5, MICU2, MKLN1, MON2, MSI2, MT-ATP6, MT-ATP8, MT-CO1, MT-CO2, MT-CO3, MT-CYB, MT-ND3, MT-ND4L, MT-ND6, MTMR1, MTMR6, MYO5A, MYO9B, NAA25, NAP1L4, NCOA3, NCOR1, NECAP1, NFAT5, NFKB1, NFKBIA, NGLY1, NGRN, NIBAN3, NIPBL, NLRP1, NOP58, NPEPPS, NR4A2, NSMCE2, NUMB, NUP88, NUP98, OPA1, OSBPL8, PALM2AKAP2, PAN3, PARP14, PARP15, PBRM1, PCBP1, PCDH9, PCMTD1, PDE3B, PDE4D, PDS5A, PELI1, PHC3, PIAS1, PICALM, PIK3C2A, PIK3CA, PIK3R5, PJA2, PKN2, PLCG2, PLCL2, PLEKHA2, PLEKHG1, PLEKHM2, POLR2M, PPM1B, PPP1R12A, PPP1R15A, PPP1R16B, PPP2R5C, PPP3CA, PPP3CC, PPP3R1, PRDM2, PRKCB, PRKCE, PRKD3, PRKDC, PRRC2C, PSME4, PTBP2, PTBP3, PTPMT1, PTPRA, PTPRC, PTPRCAP, PUM2, QKI, RAB11FIP1, RABEP1, RABGAP1, RABGAP1L, RAD51B, RALGPS2, RAP1A, RAP1B, RAPGEF1, RASA2, RASGEF1B, RB1, RB1CC1, RBM26, RBM38, RBM39, RBM6, RC3H1, RCSD1, REL, RESF1, RFTN1, RGS2, RHOQ, RICTOR, RLF, RNF19A, RNF38, ROCK1, RPL13A, RPL17, RPL23A, RPL4, RPL5, RPL9, RPLP0, RPS10, RPS20, RPS3A, RPS6KA3, RPS6KA5, RPSA, RRAS2, RUNX1, SAFB, SCAF11, SCFD1, SECISBP2, SEL1L3, SELENOF, SENP5, SEPTIN2, SERPINB9, SERTAD1, SESN3, SETD5, SIK3, SIPA1L1, SLC38A1, SLC38A2, SLMAP, SMAD4, SMCHD1, SMYD3, SNED1, SNRPG, SNX25, SNX29, SNX9, SOCS1, SOS1, SOS2, SP3, SPIDR, SPPL2A, SREBF2, SRPK2, SRSF11, SRSF4, SSH2, ST6GAL1, ST6GALNAC3, STAG1, STAG2, STAT3, STK17B, STK4, STRBP, SUCO, SUSD6, SWAP70, SYNE2, TAGLN2, TAMALIN, TANK, TAPBP, TAPT1, TASOR2, TBC1D22A, TBC1D5, TBL1X, TBL1XR1, TCEA1, TCF12, TCF25, TCF4, TENT2, TGFB1, TGFBR2, TLE4, TLK1, TM9SF3, TMEM123, TMEM131, TMEM131L, TNPO1, TNRC6A, TNRC6B, TNRC6C, TOP1, TPD52, TPT1, TRA2A, TRA2B, TRAF3, TRAPPC10, TRIO, TRIP12, TRPM7, TRPS1, TSC22D3, TUBA1A, TUBA1B, TUBB4B, TULP4, TUT4, TXNIP, UBA6, UBAC2, UBALD2, UBC, UBE2E1, UBE2E2, UBE2K, UBE3A, UBR1, UBR5, UQCRH, UQCRHL, USP15, USP3, USP34, USP47, USP7, USP9X, UTRN, UVRAG, VMP1, VOPP1, VPS13B, VPS13C, VPS13D, WAC, WDFY4, WTAP, WWOX, WWP2, XPR1, XRN1, YAF2, YBX1, YME1L1, ZBTB20, ZC3HAV1, ZCCHC10, ZCCHC7, ZDHHC20, ZEB1, ZEB2, ZFAND3, ZFAND6, ZFP36, ZHX2, ZNF292, ZNF331, ZNF407, ZNF451, ZNF644, ZNF652, ZSWIM6
Column: DataSheet4.xlsx-B_PBMC3_12M_vs_PBMC3_fresh_sig-Supplemental_Data_4L_-_PBMC3_Single_Cell_DEGs_B_cells_12_months

Genes (37): ANKRD28, ANXA1, ARHGEF40, CCL3, CD69, CD83, CITED2, CXCL2, CXCL8, DDIT4, DNAJB1, DUSP1, DUSP2, ELF1, EREG, FCAR, FOS, FOSB, IER2, IL1B, JUN, JUNB, JUND, KLF2, KLF4, KLF6, MBD2, NR4A2, PPP1R15A, RFX2, RGCC, RPS10, TAGAP, TNFAIP3, TSC22D3, TUBA1A, ZFP36
Column: Table1.docx-1-Gene

Paper: PMC12575299 (part 3 of 3)
